Source: Rummagene, which extracts columns of genes from supplementary tables. Genes are given as human symbols even where the study used another organism, and not in the table's order.

Genes (22): CENPH DLD DNTTIP2 ELN FAM124B FIZ1 FRA10AC1 GALNT3 GTF2A1L GTF2B H4C9 HNRNPF MYBBP1A PLEC RIMS2 RNF180 SLC25A38 TNFSF8 WDR47 ZNF233 ZNF577 ZNF585B
Column: 41467_2018_4540_MOESM5_ESM.xlsx-Supplementary_Data_2-Gene_Promoter
Caption: phenotype; 65% also had multiple CA, including congenital heart defects (CHD) (36%), facial dysmorphisms (**2**)  Supplementary Data 2

Genes (31): DENND1C DIRAS3 DNTTIP2 EPM2AIP1 FAM124B FIZ1 FRA10AC1 GALNT3 GTF2B H2BC12 HNRNPF MAD1L1 MAN2B1 MYBBP1A NME2 NSMCE1 PIK3R1 RIMS2 RPGRIP1 RUNX1 SAMD11 SLC25A38 SMIM15 SNU13 SOCS3 STON1-GTF2A1L TCAF1 TNFSF8 WDR47 YBEY ZNF585B
Column: 41467_2018_4540_MOESM5_ESM.xlsx-Supplementary_Data_2-Gene_Body
Caption: phenotype; 65% also had multiple CA, including congenital heart defects (CHD) (36%), facial dysmorphisms (**2**)  Supplementary Data 2

Genes (41): CENPH DCDC2 DENND1C DIRAS3 DLD DNTTIP2 ELN EPM2AIP1 FAM124B FIZ1 FRA10AC1 GALNT3 GTF2B H2BC12 HNRNPF MAD1L1 MAN2B1 MYBBP1A NME2 NSMCE1 PIK3R1 PLEC PRMT2IP RIMS2 RNF180 RPGRIP1 RUNX1 SAMD11 SLC25A38 SMIM15 SND1 SNU13 SOCS3 STON1-GTF2A1L TCAF1 TNFSF8 WDR47 YBEY ZNF233 ZNF577 ZNF585B
Column: 41467_2018_4540_MOESM5_ESM.xlsx-Supplementary_Data_2-Closest_Feature
Caption: phenotype; 65% also had multiple CA, including congenital heart defects (CHD) (36%), facial dysmorphisms (**2**)  Supplementary Data 2

Genes (7): HM13 IGF1R IGF2R JAKMIP1 L3MBTL1 SNRPN SNU13
Column: 41467_2018_4540_MOESM1_ESM.docx-0-Closest_Gene
Caption: the patients had an ND, 50% were classified as having an autism spectrum disorder, **1**  Supplementary Information

Genes (61): ACBD4 AMER1 AMZ1 ARRDC2 BMP4 C12orf76 C19orf67 CCDC88C CHFR CHST6 CNTNAP1 COL6A1 CSNK1E CUEDC2 DNHD1 FAM174C FZD6 GARIN5B GPR19 HLA-F ICAM3 ICMT KIAA1328 L3MBTL1 LFNG LRCOL1 LRMDA MAFK MED18 MOV10L1 NDUFB8 NEK9 NHLRC4 NOS3 NUP98 OBSCN PDCD2 PDE12 PIWIL2 PLPP2 PSPH PTPRN2 RASAL2 RASGEF1A RCN3 RIN1 RIPOR2 SETD7 SKIDA1 SNX24 TCIRG1 TGM2 TIE1 TMEM266 TSPAN7 VPS37B WDR24 WDR4 XYLT1 ZNF503 ZNF57
Column: 41467_2018_4540_MOESM8_ESM.xlsx-Supplementary_Data_5-Closest_Feature
Caption: we attempted orthogonal confirmation for 70 epivariations. We observed concordant changes in methylation for **5**  Supplementary Data 5

Genes (67): ACBD4 ALOX12 ALS2CL ARRDC2 BLCAP BMP4 C19orf67 C5orf58 CADM4 CCDC149 CFAP36 COL6A1 COX6B2 CPT1B CSNK1E DNHD1 ELANE FAM174C FMR1 FRA10AC1 FZD6 GGCT GGN GPR19 H3C6 HLA-F IER3IP1 IVD JMJD8 L3MBTL1 LFNG MED18 METTL26 MOV10L1 NDUFB8 NEK9 NHLRC4 PDCD2 PDE12 PGGHG PIWIL2 PLA2G6 PNMA1 PXMP4 RASSF9 RAVER1 RIN1 RIPOR2 RPL22L1 RPSA2 SLC25A38 SNX24 STK38 TCIRG1 TENT5D TGM2 THUMPD3 TRMT10C TSPAN7 TXNDC15 VPS37B VSIG4 WDR90 XYLT1 ZNF223 ZNF57 ZSCAN31
Column: 41467_2018_4540_MOESM7_ESM.xlsx-Supplementary_Data_4-Gene_Promoter_4kbTSS
Caption: We studied a cohort comprising **4**  Supplementary Data 4

Genes (90): A1BG ACBD4 ALS2CL AMER1 AMZ1 ARRDC2 BAHCC1 BLCAP BMP4 BTNL2 C19orf67 C5orf58 CADM4 CCDC149 CCDC88C CFAP36 CHFR CHST6 CNTNAP1 COL6A1 CSNK1E DNHD1 ELANE FMR1 FRA10AC1 FZD6 GGCT GGN GPR19 H3C6 HLA-F ICAM3 ICMT IER3IP1 INPP5A IVD L3MBTL1 LFNG LRMDA MAD1L1 MAFK MCRIP2 MED18 METTL26 MOV10L1 MTA1 NDUFB8 NEK9 NHLRC4 NOS3 NUP98 OBSCN PDCD2 PDE12 PGGHG PIWIL2 PLA2G6 PNMA1 PTPRN2 PXMP4 RASA2 RASGEF1A RASSF9 RIN1 RIPOR2 RPL22L1 RPSA2 SETD7 SLC25A38 SNU13 STK38 TBC1D16 TCIRG1 TENT5D TGM2 THUMPD3 TMEM266 TRMT10C TSPAN7 TXNDC15 UBAP1L VPS37B VSIG4 XYLT1 YOD1 ZNF223 ZNF503 ZNF57 ZNF837 ZSCAN31
Column: 41467_2018_4540_MOESM7_ESM.xlsx-Supplementary_Data_4-Gene_Body
Caption: We studied a cohort comprising **4**  Supplementary Data 4

Genes (113): A1BG ACBD4 ALOX12 ALS2CL AMER1 AMZ1 ARRDC2 BAHCC1 BLCAP BMP4 BTNL2 C19orf67 C5orf58 CADM4 CCDC149 CCDC88C CFAP36 CHFR CHKB CHST6 CNTNAP1 COL6A1 CPT1C CSNK1E CUEDC2 DBP DNHD1 ELANE ETS1 FAM174C FMR1 FRA10AC1 FZD6 GARIN5B GGCT GGN GPR19 GRIP2 H3C6 HELZ2 HLA-F ICAM3 ICMT IER3IP1 INPP5A IVD KIAA1328 L3MBTL1 LFNG LRCOL1 LRMDA MAD1L1 MAFK MCRIP2 MED18 METTL26 MOV10L1 MTA1 NAA60 NDUFB8 NEK9 NHLRC4 NOS3 NUP98 OBSCN OR2B2 PDCD2 PDE12 PGGHG PIWIL2 PLA2G6 PLPP2 PNMA1 PSPH PTPRN2 PXMP4 RASA2 RASAL2 RASGEF1A RASSF9 RIN1 RIPOR2 RPL22L1 RPSA2 SETD7 SKIDA1 SLC25A38 SNU13 SNX24 STK38 TBC1D16 TCIRG1 TENT5D TGM2 THUMPD3 TMEM266 TP53I11 TRIM41 TRMT10C TSPAN7 TXNDC15 UBAP1L VPS37B VSIG4 WDR24 WDR4 XYLT1 YOD1 ZNF223 ZNF503 ZNF57 ZNF837 ZSCAN31
Column: 41467_2018_4540_MOESM7_ESM.xlsx-Supplementary_Data_4-Closest_Feature
Caption: We studied a cohort comprising **4**  Supplementary Data 4

Genes (127): ACP1 ADHFE1 AGPAT1 AIFM2 ALKBH3 ALPK2 AMN1 ANXA2R ATF7IP2 ATP10A BCL2L11 BIN2 CALHM2 CAVIN1 CCDC25 CCR10 CD320 CEBPD CEP128 CNTNAP1 COL19A1 CPPED1 CR1L DGKZ DNAJA4 DOCK5 EFNA4 EHHADH ERCC1 ESCO2 FAM167B FAM221A FAR1 FHIT FKBP9 FRA10AC1 FSD1 FUT4 GAL3ST3 GALK2 GALNT3 GHRL GNPTG GPR19 GSDMD GSN GTSE1 GTSF1 HLTF HLX HSP90AA1 IDUA INPP5B ISOC2 ITGAE KAZN KCNJ10 KIFBP L3MBTL1 LRATD2 LRIF1 MAZ MCCC1 MED18 MEIS2 MEST MINAR1 MIS18BP1 MPDU1 MYBPC2 NAXD NEIL3 PEG3 PIMREG PLAC8 PLGRKT PNLDC1 PON2 PPIC PRRC1 PSMD4 PTK6 PTPN13 RAC3 RASSF6 RGS2 RHCG RNF135 RNF5 SAMHD1 SEPTIN9 SETD6 SH3YL1 SLC17A9 SLC40A1 SLFN12 SNAP91 SNPH SPAG8 SPATA18 SPN SPTBN2 SUCLA2 SUOX TBC1D12 THUMPD3 TMIGD2 TMTC2 TRIM4 TRIOBP TRMT10C TSR3 TYW2 UBE2T UGT8 ZBED3 ZMAT2 ZNF154 ZNF217 ZNF226 ZNF256 ZNF432 ZNF486 ZNF585B ZNF586 ZNF772 ZNF784
Column: 41467_2018_4540_MOESM13_ESM.xlsx-Supplementary_Data_10-Associated_Gene
Caption: tissue conservation using datasets of DNA methylation (Supplementary Data 9), gene expression (Supplementary Data **10**)  Supplementary Data 10

Genes (26): ACBD4 AMER1 AMZ1 ARRDC2 C19orf67 CHFR CNTNAP1 COL6A1 CSNK1E CUEDC2 FZD6 GPR19 GRIP2 ICMT IVD KIAA1328 LRCOL1 MED18 NOS3 PDCD2 PDE12 PLPP2 PSPH TGM2 WDR4 ZSCAN31
Column: 41467_2018_4540_MOESM10_ESM.xlsx-Supplementary_Data_7-DMR_closest_gene
Caption: (Fig. 3 and Supplementary Fig. 6) and seven SNVs (Supplementary Data 4, 6, and **7**)  Supplementary Data 7

Genes (33): ABCB8 AMER1 AMZ1 ARRDC2 ATG9B C19orf67 CHFR CNTNAP1 COL6A1 DNAH12 FBRSL1 FZD6 GOLGA3 GPR19 HEXIM2 ICMT IVD KIAA1328 KNSTRN MIER2 NAA60 NOS3 PALM3 PDCD2 PDE12 PLPP2 PRDM16 PRKACA PSPH TGM2 TPGS2 WDR4 ZKSCAN3
Column: 41467_2018_4540_MOESM10_ESM.xlsx-Supplementary_Data_7-Gene
Caption: (Fig. 3 and Supplementary Fig. 6) and seven SNVs (Supplementary Data 4, 6, and **7**)  Supplementary Data 7

Genes (25): CCDC88C COL6A1 CSNK1E FZD6 GGCT GRIP2 ICMT IER3IP1 L3MBTL1 MAFK MED18 MOV10L1 NEK9 NUP98 RASAL2 RASGEF1A SETD7 SLC25A38 STK38 TCIRG1 VPS37B WDR24 XYLT1 ZNF503 ZSCAN31
Column: 41467_2018_4540_MOESM9_ESM.xlsx-Supplementary_Data_6-Closest_feature
Caption: Based on previous studies15, 1**6**  Supplementary Data 6

Paper: PMC5970273
